Paper: PMC3334610
Source: Rummagene, which extracts columns of genes from supplementary tables. Genes are given as human symbols even where the study used another organism, and not in the table's order.

Column: gb-2011-12-12-236.nxml--Locus
Caption: to disease by either disrupting a coding region or a splice signal [23,56] (Table **1**)  Alu insertions in human disease3 × HEMB (IX)2 × HEMA (VIII)2 × CLCN52 × BTKIL2RGGKCD40LGATP7ACRB1ZFHX1BBCHEOPA1CASRMLVI2APCP5N1EYA1LPLPOMT13 × FGFR2TNFRSF6C1NHAIPGNPTAB3 × BRCA2PMM2BRCA115 × NF1
Genes (19): BCHE, SERPING1, CRB1, POMT1, LPL, ZEB2, CD40LG, GNPTAB, CASR, FAS, IL2RG, APC, EYA1, PMM2, BRCA1, GK, ATP7A, AIP, OPA1
